Paper: PMC10690085 (part 2 of 2)
Gene lists read by software from the paper's tables and supplementary files (Rummagene). Names were converted to human gene symbols, whatever the organism studied; row order is not kept.

Column: ccr-23-1248_supplementary_table_s7_suppts7.xlsx-cluster_19_resistance_signature-Cluster_19_tamoxifen_resistance_signature_scTAM-resistance-C19
Caption: Comparison of upregulated and downregulated genes in resistant cell subpopulations compared to cluster 2  Click here for additional data file
Genes (260): ACTB ALDH1A3 ALYREF ANLN ANP32E AQP3 ARHGDIB ARL6IP1 ASPM ATAD2 ATP5IF1 ATP5MC3 AURKA B2M BARD1 BASP1 BCL3 BIRC5 BRCA1 BTF3 BTG3 C12orf75 CACYBP CARHSP1 CBX3 CCL2 CCN1 CCNA2 CCNB1 CCNB2 CCND1 CCT6A CD24 CD74 CDC20 CDC25B CDC42EP4 CDCA4 CDCA8 CDK1 CDKN3 CEACAM6 CEMIP CENPA CENPE CENPF CENPH CENPK CENPM CENPU CENPW CEP55 CFL1 CHD7 CHEK1 CKAP2 CKAP5 CKLF CKS2 CLSPN CLU COXFA4 COXFA4L3 CSE1L CTSL DBI DIAPH3 DTYMK DUT DYNLL1 E2F1 ECT2 EGLN3 EGR1 ELOB EMP2 EPPK1 FABP5 FANCI FLNA FXYD3 FXYD5 GAL GALK1 GALNT6 GAPDH GATA3 GGCT GIT1 GMNN GSTP1 GTF2A2 GTSE1 H2AZ1 H3-3A H4C3 HELLS HIF1A HIGD1A HMGB1 HMGB2 HMGB3 HMGN2 HMMR HNRNPA2B1 HSBP1 HSP90AA1 ID1 IFITM1 IFITM2 IFITM3 IL24 IQGAP3 ITGA2 JPT1 KIF11 KIF20B KIF23 KIF2C KIF4A KIFC1 KNL1 KPNA2 KRT18 KRT19 KRT7 KRT8 KRT81 LDHA LDHB LRR1 LSM5 LY6E MACC1 MAD2L1 MAP1B MAPRE2 MCM3 MDK MICOS10 MIF MIS18A MKI67 MRPL20 MUC1 MXRA7 MYBL2 MYL6 NCAPH NDUFB1 NDUFB10 NDUFB9 NDUFC2 NDUFS6 NEK2 NET1 NMB NTHL1 NUCKS1 NUDT1 NUF2 NUSAP1 ODC1 ORC6 P3H4 PBK PCLAF PFN1 PHF19 PHLDA1 PKIB PKM PKMYT1 PLAT PLAU PLAUR PLK1 PLOD2 PLSCR1 POLR2L POMP PPIA PRC1 PRPSAP1 PRSS3 PSMA7 PSMB3 PTTG1 RACGAP1 RAD51AP1 RAN RANBP1 RFC3 RHOC RNASEH2C RPA3 RPL23A RPL39L RPS26 RPSA RRM1 RRM2 S100A11 S100A13 S100A2 S100A9 SACK1D SAP30 SGO1 SGO2 SH3RF1 SHCBP1 SKA2 SLC12A2 SLC16A6 SLC7A2 SLCO3A1 SMC2 SMC4 SNRPD1 SNRPE SNRPF SOCS3 SPC25 SRSF2 SRSF3 STC1 STK39 STMN1 SUB1 SUMO2 TACSTD2 TCIM TCOF1 TEAD1 TEAD2 TGFB2 TK1 TMEM158 TMPO TOP2A TPI1 TPRN TPX2 TROAP TUBA1B TUBB TUBG1 TXN TYMS UBE2C UBE2S UBE2T UQCRQ VRK1 VWA1 WFDC2 XBP1 ZNF703 ZWINT

Column: ccr-23-1248_supplementary_table_s6_suppts6.xlsx-fibroblasts_up-gene
Caption: Comparison of tamoxifen and control treated non-malignant cell subpopulations within the selected 4 pairs of ER+/HER2- tumors  Click here for additional data file
Genes (56): ATP5MC1 ATP5MG AURKAIP1 C19orf53 CDK2AP2 CLIC1 COX5B COX6B1 COX7A2 COX7C EDF1 EIF4EBP1 ELOC FTH1 GNG11 GUK1 H2AZ1 HSPA1A HSPE1 IER3 MANF MGST3 MIF MRPL22 MT1E MT1M MT1X MT2A MYDGF MYL12A NDUFB7 NDUFC2 NDUFS5 NEDD8 NUPR1 OST4 PPP1R14B PSMD8 RPL36AL RPL39 RPS28 SDF2L1 SEC61G SELENOK SERF2 SERP1 SH3BGRL3 SNU13 SPCS2 SSBP1 SSR3 TCEAL9 TMSB4X TRMT112 UQCR10 UQCRB

Column: ccr-23-1248_supplementary_table_s6_suppts6.xlsx-fibroblasts_down-gene
Caption: Comparison of tamoxifen and control treated non-malignant cell subpopulations within the selected 4 pairs of ER+/HER2- tumors  Click here for additional data file
Genes (117): ABCA1 ABL2 ANKLE2 ANKRD12 APLP2 ARHGAP21 ARID4B ARID5B ARL4C ASH1L ATP13A3 BACH1 BCLAF1 BPTF CCDC80 CCNL1 CD109 CHD1 CHMP4B CLU COL12A1 COL14A1 COL1A1 CYLD DDX24 DDX3X DDX5 DDX6 DST ELL2 EMP1 EPC1 FAT1 FEM1C FNBP4 FRMD6 FUS GLS GOLGA4 GOLGB1 GPATCH2L HIVEP1 HNRNPAB HNRNPU HP1BP3 HSP90AB1 IL1R1 IL6ST INHBA INO80D IPO7 KIAA1217 KIF1B KLF6 KMT2A LUC7L3 MACF1 MAFB MAP4K4 MARCHF7 MT-ATP6 MT-ATP8 MT-CO1 MT-CO3 MT-CYB MT-ND1 MT-ND2 MT-ND4 MT-ND4L MT-ND5 NRIP1 NUCLEOLIN NUFIP2 OSBPL8 PABPC1 PEAK1 PLCG2 PLK2 PNPLA8 POSTN PPP1R10 PPP1R15A PRP4K PRRC2C PSAP RASSF8 RBM25 RBM39 REL RIF1 RIOK3 RNF19A RPS20 SACS SETD2 SFRP2 SKIL SLC4A7 SMC5 SPAG9 SPEN SRRM2 SYNE1 TBX3 TP53BP2 TPM4 TPR TRIP12 VMP1 WAC WDR43 WWTR1 ZBTB21 ZFAND5 ZFC3H1 ZNF207 ZNF267

Column: ccr-23-1248_supplementary_table_s6_suppts6.xlsx-macrophages_up-gene
Caption: Comparison of tamoxifen and control treated non-malignant cell subpopulations within the selected 4 pairs of ER+/HER2- tumors  Click here for additional data file
Genes (17): CKS2 GM2A H2AZ1 JUND LITAF MT2A NUPR1 RNF145 RPL36AL RPS27 SAT1 SLC3A2 SLCO4A1 SQSTM1 TPT1 UBTD2 UGCG

Column: ccr-23-1248_supplementary_table_s6_suppts6.xlsx-macrophages_down-gene
Caption: Comparison of tamoxifen and control treated non-malignant cell subpopulations within the selected 4 pairs of ER+/HER2- tumors  Click here for additional data file
Genes (41): ABCA1 ACTB ACTG1 ACTR2 ADAR AHNAK ARPC2 ARRDC3 CAP1 CCL2 CSF1R CYRIB DUSP6 HIF1A HLA-DRB5 IL1B KCNN4 LACC1 LCP1 MAFB MERTK MT-ATP6 MT-ATP8 MT-CO1 MT-CO3 MT-ND1 MT-ND2 MT-ND4 MT-ND4L MT-ND6 MYO5A PFN1 RBM3 RHOA RPS20 SERPINB1 SH3BGRL3 SPI1 SRGN TGM2 TLR2

Column: ccr-23-1248_supplementary_table_s3_suppts3.xlsx-BEp_up-gene
Caption: Comparison of tamoxifen and control treated epithelial subpopulations from normal samples  Click here for additional data file
Genes (112): ACTA2 ACTG2 AGPAT5 AKR1B1 ANKRD10 ANO1 APOE BAG3 BST2 C2CD4B CAV1 CCND2 CCNL1 CDKN1A CHD2 CHIC2 CLMP CNBP COL17A1 CPNE8 CRYAB CSRP2 CTNNAL1 CXCL1 CXCL8 DDIT3 DKK3 EGR1 EPAS1 FAT1 FGF2 FOS FTH1 FTL GADD45A GCLM GEM GPC1 GSTO1 GYPC HBEGF HINT1 HIVEP1 HIVEP2 HMOX1 HSP90B1 HSPD1 HYCC1 ICAM1 IFI16 IFRD1 IL32 IL6 INSIG1 KDM6B KIF1A KRT14 KRT17 KRT5 LGALS1 LIF LY6K LYAR MAB21L4 MAP2K3 MMP14 MT1E MT1G MT1M MT1X MT2A NASP NFIL3 NFKB1 NIBAN1 NRP2 NUCLEOLIN NXN NXT1 ODC1 PLAU PRMT1 PRNP RGS16 SERPINB5 SERTAD1 SFN SLC1A5 SLC2A1 SLC30A1 SLC39A14 SLC43A3 SMIM3 SOCS3 SOD2 SPAG9 SPP1 SPRY2 SQSTM1 TAGLN TINAGL1 TNC TNFAIP3 TNFAIP6 TPM2 TUBB2B TXN UCHL1 VEGFA VSNL1 WTAP ZFP36

Column: ccr-23-1248_supplementary_table_s3_suppts3.xlsx-BEp_down-gene
Caption: Comparison of tamoxifen and control treated epithelial subpopulations from normal samples  Click here for additional data file
Genes (76): ACTG1 ALDH1A3 ANKRD30A ANKRD36C ATP1B1 AZGP1 CALM2 CARHSP1 CAST CCK CCND1 CD24 CLDN4 CLIC1 COX4I1 CRYBG1 DSC2 ELF3 EZR FXYD3 GLRX GNAS GPX4 IDH2 KRT15 KRT16 KRT18 KRT19 KRT8 KYNU LMNA LYPD3 MAL2 MGP MT-ATP6 MT-CO1 MT-CO2 MT-CO3 MT-CYB MT-ND1 MT-ND2 MT-ND3 MT-ND4 MT-ND4L MT-ND5 MT-ND6 MUC1 MUCL1 MYL12B PERP PRSS23 PTGR1 RBM47 REEP5 RPL22 S100A14 S100A6 S100A9 SAT1 SERF2 SLPI SMIM14 SPINT2 TBX3 TC2N TCIM TGM2 TMSB10 TMSB4X TNFRSF11B TNFSF10 TSPO USP53 VAMP8 WFDC2 YWHAZ

Column: ccr-23-1248_supplementary_table_s3_suppts3.xlsx-LEp-prog_up-gene
Caption: Comparison of tamoxifen and control treated epithelial subpopulations from normal samples  Click here for additional data file
Genes (276): ABL2 ADAMTS1 ADAMTS9 AFF4 AKIRIN2 ANGPT2 ANKRD10 ANXA5 ARHGEF2 ARID4B ARID5B ARL13B ARL5B ARL8B ASAP1 ATF3 ATP13A3 ATP1B3 BAG3 BAZ1A BHLHE40 BRD2 BTG1 C11orf96 C2CD4B CAV1 CCDC186 CCDC59 CCNL1 CDKN1A CEBPB CHD1 CHD2 CHIC2 CHMP1B CLEC2B CLK1 CLMP CNBP CNRIP1 COL4A1 CPNE8 CREB5 CREBRF CREM CSRNP1 CSRP2 CTNNAL1 CTSL CWC25 CXCL1 CXCL2 CXCL3 CXCL8 CYLD DAB2 DDIT3 DDIT4 DDX21 DDX5 DENND4A DHX36 DNAJA1 DNAJB1 DNAJB4 DNAJB9 DNTTIP2 DUSP5 EDNRB EFNB2 EGR1 EIF2AK3 EIF4A2 EIF5 EPAS1 EPC1 ERO1B ETF1 ETS1 ETS2 ETV3 FGF2 FGFR1 FNDC3A FOS FOSB FTL G0S2 GABARAPL1 GADD45A GADD45B GADD45G GEM GNG11 GNL3 GPBP1 H1-4 H4C3 HBEGF HBP1 HES1 HIVEP1 HIVEP2 HLA-E HMOX1 HNRNPC HNRNPH1 HNRNPH3 HSP90B1 HSPA13 HSPA1A HSPA1B HSPA5 HSPA9 HSPH1 ICAM1 ID3 IDI1 IER5 IFI16 IFI27 IFRD1 IGFBP7 IL1R1 IL6 INHBA INO80D INSIG1 IRAK2 IRF1 ITPRIP JMJD1C JMY JUN JUNB KBTBD2 KDM6B KLF10 KLF4 KLF9 KMT2E LGALS1 LGMN LIF LIMS1 LMO4 MAFG MAP1LC3B MAP2K3 MCL1 MEDAG MMP3 MT1E MT1G MT1M MT1X MT2A MTHFD2 MYC NAMPT NASP NAV2 NDRG1 NFAT5 NFE2L2 NFIL3 NFKB1 NFKBIA NFKBIZ NIBAN1 NOP58 NR3C1 NR4A1 NR4A2 NSRP1 NUCLEOLIN ODC1 OSER1 PABPC1 PCF11 PDE4B PGM3 PIM1 PLIN2 PNN PNPLA8 PNRC1 POM121 PPP1R10 PPP1R15A PPP1R15B PPP1R18 PRNP PRPF38B PRRX1 PTGS2 PXDC1 RAB21 RAB5A RASSF8 RB1CC1 RBBP6 RBM39 REL RND3 RPL13A RPL23 RPS20 RSF1 RSRC2 RYBP SCML1 SDCBP SDE2 SEC24A SELENOK SENP6 SERPINE1 SERPINE2 SERTAD1 SESN2 SETD5 SFPQ SKIL SLC30A1 SLC39A14 SLC43A3 SNX9 SOCS3 SOD2 SON SPAG9 SPARC SPRY2 SQSTM1 SRGAP1 SRGN SRRM2 SRSF7 TAF1D TAF7 TASOR2 TBC1D15 TCEAL9 TFPI2 TIMP3 TIPARP TNFAIP3 TNFAIP6 TOP1 TOPORS TP53BP2 TRA2A TRA2B TRIB1 TSPYL2 TXLNG TXNRD1 UBL3 USP12 USP36 VEGFA VIM WAC WSB1 WTAP YME1L1 YTHDC1 ZBTB10 ZBTB21 ZBTB43 ZEB1 ZEB2 ZFP36 ZNF267 ZNF800

Column: ccr-23-1248_supplementary_table_s3_suppts3.xlsx-LEp-prog_down-gene
Caption: Comparison of tamoxifen and control treated epithelial subpopulations from normal samples  Click here for additional data file
Genes (536): ABRACL ACP1 ACTB ACTG1 ACTN1 ACTN4 ADAM9 ADIRF ADRM1 AGTRAP AHNAK ANAPC11 ANKRD30A ANTKMT ANXA1 ANXA11 ANXA2 ANXA3 AP2M1 AP2S1 APRT AREG ARHGDIA ARL6IP4 ARL6IP5 ARPC1A ARPC2 ARPC3 ARPC4 ASPH ATOX1 ATP1B1 ATP5F1C ATP5F1D ATP5F1E ATP5IF1 ATP5MC1 ATP5MC2 ATP5MC3 ATP5ME ATP5MF ATP5MG ATP5MJ ATP5MK ATP5PF ATP6V0B ATP6V0E1 ATP6V1F ATP6V1G1 AURKAIP1 AZGP1 BAMBI BCAP29 BCAP31 BLVRB BRI3 BRK1 BSG BZW1 C19orf53 C1QBP CA2 CALM1 CALM2 CAP1 CAPN1 CAPN2 CAPZB CARHSP1 CAST CAVIN3 CBR4 CBX3 CCK CCN1 CCND1 CCT3 CCT5 CCT7 CD151 CD24 CD320 CD46 CD47 CD59 CD81 CD9 CDC42 CDCP1 CDH1 CENPX CFL1 CHCHD1 CHMP2A CIAO2B CIB1 CLDN4 CLDN7 CLIC1 CLTB COPE COTL1 COX17 COX4I1 COX5A COX5B COX6A1 COX6B1 COX6C COX7A2 COX7C COX8A COXFA4 COXFA4L3 CRABP2 CRYBG1 CSRP1 CST3 CTSB CTSD CTTN CUTA CYB5A CYBA DAD1 DBI DCTPP1 DHRS7 DNAJC15 DRAP1 DSC2 DSG2 DSP DST DSTN DUSP23 DUSP4 DYNC1H1 DYNLL1 DYNLRB1 DYNLT1 EBPL ECHS1 EDF1 EEF1D EIF3G EIF3K EIF4EBP1 EIF6 ELF3 ELOB EMC6 ENO1 EPCAM EPPK1 ERO1A ERP29 ESD EZR FAM174C FHL2 FIS1 FKBP1A FLNA FOXA1 FSTL3 FXYD3 FXYD5 GABRP GADD45GIP1 GAPDH GATA3 GCSH GIPC1 GLRX3 GNAS GNG5 GOLM1 GPX4 GSTP1 GTF2H5 GTF3C6 GUK1 H1-0 H1-10 H2AJ HEBP2 HES4 HIGD1A HINT1 HLA-B HLA-C HMGA1 HMGN1 HMGN3 HNRNPDL HRAS HSBP1 HSBP1L1 HSPA8 HSPB1 IDH2 IER5L IFITM2 IFITM3 IQGAP1 IRS1 ISG20 ITGA2 ITGB6 ITM2B JPT1 JTB JUND JUP KCNMA1 KDELR1 KLK10 KRT10 KRT15 KRT18 KRT19 KRT7 KRT8 LAMB3 LAMTOR1 LAMTOR4 LAMTOR5 LCN2 LDHA LEPROT LGALS3 LMNA LRRC75A LSM2 LSM3 LSM4 LSM5 LSM7 LTF LYPD3 LYPLA1 MACF1 MAL2 MALL MAP2K2 MARCKSL1 MDH2 METRN METTL26 METTL5 MGAT4B MGLL MGP MGST1 MGST3 MICOS13 MIF MLPH MMP7 MPHOSPH6 MRPL12 MRPL13 MRPL14 MRPL20 MRPL27 MRPL3 MRPL41 MRPL51 MRPL57 MRPS15 MRPS21 MRPS34 MT-ND4L MT-ND6 MUC1 MUCL1 MYH9 MYL12A MYL12B MYL6 MYO1B MYOF MZT2B NAA20 NDFIP1 NDUFAB1 NDUFB10 NDUFB11 NDUFB2 NDUFB7 NDUFB8 NDUFB9 NDUFC1 NDUFC2 NDUFS5 NDUFS6 NDUFS8 NDUFV2 NEDD8 NHP2 NIBAN2 NME1 NME3 NOL7 NOP10 NQO1 NUDC NUTF2 OCIAD2 OST4 PA2G4 PAFAH1B3 PARK7 PDAP1 PDCD5 PDCD6 PDIA6 PDLIM5 PEBP1 PERP PFN1 PGAM1 PGK1 PGLS PHB1 PKM PLEC PLIN3 PLOD2 PLPP2 PMEPA1 PMP22 PODXL POLR2K POLR2L PPA1 PPDPF PPIA PPP1R14B PRDX1 PRDX2 PRDX3 PRDX4 PRDX5 PRDX6 PRELID1 PRR13 PRSS23 PSMA1 PSMA4 PSMA7 PSMB1 PSMB2 PSMB3 PSMB5 PSMB6 PSMB7 PSMB8 PSMC5 PSMD13 PSMD8 PSME2 PTGR1 PTMS PTP4A2 PTTG1IP RAB10 RAB11A RAB11FIP1 RAB13 RAB32 RABAC1 RAC1 RANBP1 RARRES1 RBM47 RBM8A RBP1 RBX1 REEP5 RER1 RHOA RHOC RIN2 RNF213 RNF7 RNH1 RPL14 RPL18A RPL22 RPL28 RPL29 RPL3 RPL36 RPS19BP1 RPS26 RPS27L RPS4X RTRAF S100A10 S100A11 S100A13 S100A14 S100A16 S100A4 S100A6 S100A9 SAT1 SCAND1 SCCPDH SCGB3A1 SDC4 SELENOM SELENOT SELENOW SEM1 SERF2 SERINC2 SERPINB1 SERPINB4 SF3B5 SF3B6 SFN SFT2D1 SH3BGRL3 SKP1 SLC25A3 SLC39A10 SLC39A6 SLPI SLX9 SMIM14 SMS SNRPD1 SNRPD2 SNRPD3 SNX3 SPCS1 SPINT1 SPINT2 SQOR SRI SRP14 SRP9 SSBP1 SSNA1 SSR4 STC2 STEAP4 STOML2 STUB1 SUMO1 SUMO2 SYPL1 SYTL2 TACSTD2 TALDO1 TAPBP TBCB TBL1XR1 TBX3 TC2N TCIM TFAP2A TGM2 TIMM13 TIMM8B TKT TM4SF1 TMA7 TMBIM4 TMBIM6 TMCO1 TMEM141 TMEM147 TMEM14B TMEM14C TMEM160 TMEM179B TMEM208 TMEM50A TMEM59 TMOD3 TMSB10 TMSB4X TNFRSF11B TNFRSF12A TNFSF10 TPI1 TPM1 TPM4 TRAPPC1 TRAPPC3 TRMT112 TSFM TSPAN15 TSPO TUBA1A TUBA1B TUBA1C TUBA4A TUBB TUBB4B TUFM TXNDC17 TXNL4A TYMP UBE2E3 UBE2L3 UBE2M UBL5 UGDH UQCR10 UQCR11 UQCRB UQCRFS1 UQCRQ USP53 VAMP8 VASP VDAC1 VDAC2 VDAC3 VPS25 VPS28 VPS29 VWA1 WDR1 WDR83OS WFDC2 WWC1 YWHAB YWHAH YWHAQ ZNHIT1

Column: ccr-23-1248_supplementary_table_s3_suppts3.xlsx-LEp_up-gene
Caption: Comparison of tamoxifen and control treated epithelial subpopulations from normal samples  Click here for additional data file
Genes (85): AGR2 AREG ARF4 ARID4B ARL5B ATF3 BAZ1A BBC3 BHLHE40 BTG1 CCDC186 CCNL1 CDK2AP2 CHD2 CHIC2 CLK1 CREBRF CSRNP1 CTNNAL1 DDIT3 DNAJB9 DUSP5 EGR1 EIF4A2 EREG FKBP11 FOSB GADD45A GPBP1 HBP1 HERPUD1 HIVEP2 HMGCS1 HNRNPC HSP90B1 HSPA13 HSPA5 IFRD1 IFT57 IL32 KDM6B LMAN1 LURAP1L MANF MAP1LC3B MGP MT1E MT1G MT1X MT2A NEDD4L NFIL3 NFKBIA NFKBIB NPFFR2 OSER1 OSTC PNRC1 POLR1H PPIG PPP1R10 PPP1R15A PTHLH RAB21 RB1CC1 RBBP6 RBM39 REL RNF114 RSRC2 SEC61B SELENOK SERP1 SLC30A1 SPAG9 STC1 TAF1D TBC1D15 TFPI TNF UBB UBC WTAP ZBTB10 ZNF292

Column: ccr-23-1248_supplementary_table_s3_suppts3.xlsx-LEp_down-gene
Caption: Comparison of tamoxifen and control treated epithelial subpopulations from normal samples  Click here for additional data file
Genes (139): ACTB ACTG1 ACTN1 ACTN4 ADIRF ANXA1 ANXA11 ANXA2 ANXA3 AP2M1 ARF6 ARPC3 ATP5F1C ATP5F1D ATP5MC3 AURKAIP1 BCAP29 BMERB1 BRK1 C1QBP CACYBP CALD1 CALM1 CAPN2 CARHSP1 CAST CAVIN1 CCK CCN1 CCND1 CCT7 CD24 CD47 CD59 CD81 CD9 CFL1 CLIC6 COTL1 COX5A COX5B COX6C COXFA4 CTSB CYB5A CYB5R3 DHRS7 DSC2 DUSP4 EEIG1 EZR F3 FABP5 FHL2 FKBP4 FOXA1 FXYD5 GAPDH GOLM1 GSTP1 GTF3C6 HEBP2 HIGD1A IFITM3 IGFBP4 IQGAP1 ITGB6 ITM2B ITPRIPL2 JPT1 KRT15 KRT16 KRT19 KRT6B KRT7 KRT8 LAPTM4B LDHA LYPD3 MARCKSL1 MREG MRPL20 MRPS34 MT-ATP6 MT-CO3 MT-ND6 MYH9 MYOF MZT2B NDUFB10 NDUFB2 NHERF1 NINJ1 PA2G4 PDAP1 PEBP1 PERP PFN1 PGK1 PGLS PHB1 PKM PLIN3 PLOD2 PMP22 PODXL POLR2L PPA1 PRLR PRSS23 PTMS REEP5 RHOC RIN2 S100A10 S100A11 S100A16 S100A4 S100A9 SLPI SOX9 SPINT2 SYPL1 TACSTD2 TGM2 THBS1 TMSB10 TMSB4X TNFSF10 TPI1 TPM1 TPM4 TSFM TSPO VAMP8 VDAC1 WFDC2 WWC1 ZFP36L2

Column: ccr-23-1248_supplementary_table_s5_suppts5.xlsx-up-gene
Caption: Response to tamoxifen in InferCNV+ malignant cells within the selected 4 pairs of ER+/HER2- tumors  Click here for additional data file
Genes (389): AAK1 ABHD5 ACBD3 ADAM17 AGR2 AHI1 AKAP17A AKAP9 ALKBH7 ANKRD12 ANKRD30B AP1AR ARCN1 ARF1 ARF4 ARFGAP3 ARL1 ARL4A ARL5B ARL8B ARMCX1 ARMCX3 ASNS ATF3 ATF4 ATG101 ATXN1 AZI2 BBC3 BET1 BEX2 BLOC1S6 BNIP3L BOD1 BRD2 BTG1 C12orf57 C15orf61 CALCOCO2 CALR CALU CAMTA2 CANX CCDC174 CCDC186 CCPG1 CD44 CD55 CDK2AP2 CDV3 CDYL CEBPB CEBPG CHAC1 CHD2 CHMP2B CHPF CIRBP CISD2 CKAP4 CKS1B CLIC4 CLIP1 COPA COPB1 COPB2 COPE COPG1 COQ10B CREBRF CRELD2 CSGALNACT2 CYCS CYLD DDIT3 DDIT4 DDOST DDX10 DDX18 DDX21 DEK DESI2 DHCR7 DNAJB11 DNAJB9 DNAJC10 DNAJC12 DNAJC3 DSEL DST DUSP1 DUSP10 EBP EIF1 EIF2A EIF2AK3 EIF2S2 EIF4B EIF4EBP1 EIF5 EPRS1 ERLEC1 ERP29 ERP44 ESRP1 FAM107B FAM110B FAM177A1 FAM241A FBXO32 FDFT1 FDPS FEM1C FICD FKBP11 FKBP14 FKBP2 FNIP1 FSIP1 FTH1 FTL GABARAPL1 GADD45A GCLC GCLM GDF15 GEM GFPT1 GHITM GMPPB GNL3 GOLGA2 GOLGA4 GOLGB1 GOLPH3L GOLT1B GORASP2 GOT1 GTF2F2 GTPBP2 H2AC25 HAX1 HBEGF HBP1 HDLBP HECTD1 HERPUD1 HM13 HMGCR HMGCS1 HMOX1 HOOK2 HSP90B1 HSPA13 HSPA5 HSPA9 HYOU1 IARS1 IBTK IDI1 IFRD1 INSIG1 IRF1 JMJD1C JUN JUND KCMF1 KCNE4 KDELR2 KLF6 KLHL24 LARP1B LARP6 LDLR LMAN1 LMAN2 LRRC59 LRRFIP1 LURAP1L LYSMD3 LZTFL1 MAF1 MAFG MANF MAP1LC3B MAP4 MAPK6 MBNL2 MCFD2 MCUR1 MED8 MGAT1 MIA2 MIA3 MKNK2 MLEC MORF4L2 MPHOSPH8 MRPS6 MSMO1 MT-ATP8 MT-CYB MT-ND2 MT-ND4L MT-ND5 MT1E MT1F MT1G MT1X MT2A MTDH MTHFD2 MYC MYDGF NANS NAPA NARS1 NEDD4L NEU1 NFE2L2 NFKBIA NIBAN1 NRBF2 NUCB2 NUPR1 OSBP OSER1 OSTC P4HB PBRM1 PCMTD1 PDCD4 PDIA3 PDIA4 PDIA6 PELO PGM3 PHACTR4 PHF20L1 PHGDH PIM3 PJA2 PLCG2 PLPP5 PNPLA8 PNRC1 PPIB PPIF PPP1R15A PPP2R2A PRELID3B PRRC1 PSAP RAB18 RAB5A RAB9A RABAC1 RALA RASEF RB1CC1 RBBP4 RBCK1 RBM39 RHOQ RNF114 RNF187 RNMT RPN1 RPN2 RPS27 RRAS2 RRBP1 RSL24D1 RSRC2 RTN3 SARAF SC5D SCD SDF2L1 SEC11C SEC22B SEC24D SEC31A SEC61A1 SEC61B SEC61G SEL1L SELENOK SELENOS SEPHS2 SERP1 SESN2 SF3B5 SHMT2 SLC25A36 SLC25A6 SLC30A1 SLC35B1 SLC38A1 SLC38A2 SLC39A7 SLC3A2 SLC6A6 SLC7A1 SLC7A11 SLC9D1 SLK SMG1 SMIM14 SON SPAG9 SPCS2 SPCS3 SPIRE1 SPSB3 SPTY2D1 SQLE SQSTM1 SREK1 SRP19 SRP54 SRP72 SRPRA SRPRB SSR1 SSR2 SSR3 STK40 STX3 STX5 SUCO SURF4 SYF2 TAF1D TARS1 TAX1BP1 TCEA1 TCEAL9 TCP11L2 TDG TFG TGIF1 THRAP3 TIMM44 TKT TMED10 TMED2 TMED5 TMED7 TMED9 TMEM106B TMEM214 TMEM258 TMEM263 TMEM39A TMEM41B TMF1 TPT1 TRA2A TRAM1 TRIB1 TRIB3 TRIM27 TRIP11 TSC22D1 TSPYL2 TULP3 TXNRD1 UBC UBE2B UBE2Z UBXN1 UBXN4 UFM1 UNC5B USO1 VAV3 VEGFA WIPI1 XPOT YIPF5 YPEL5 ZBTB21 ZBTB43 ZC3H7A ZFAND2A ZNF165 ZNF292 ZNF91

Column: ccr-23-1248_supplementary_table_s5_suppts5.xlsx-down-gene
Caption: Response to tamoxifen in InferCNV+ malignant cells within the selected 4 pairs of ER+/HER2- tumors  Click here for additional data file
Genes (428): ACTB ACTG1 ACTN1 ADIRF AHNAK ANAPC11 ANKRD30A ANKRD36C ANP32A ANXA11 ANXA3 AP1S1 AP2S1 APRT ARHGDIB ARLN ARPC2 ARPC3 ATOX1 ATP1B1 ATP5F1C ATP5F1D ATP5F1E ATP5IF1 ATP5MC1 ATP5MC3 ATP5MF ATP5MG ATP5MJ ATP5MK ATP5PD ATP5PF ATP6V0E1 AURKAIP1 B2M BAMBI BATF BCL7C BOLA3 BRK1 BST2 BZW1 C19orf53 C1QBP C1orf21 CALM2 CAP1 CAPZB CARD19 CARHSP1 CCND1 CCT2 CCT3 CCT6A CD24 CD47 CD59 CD63 CD9 CEACAM5 CEACAM6 CEBPD CENPX CFL1 CHCHD1 CHCHD10 CHLSN CHMP2A CIB1 CISD3 CITED4 CLDN3 CLDN7 CLTB CNN3 COA3 COA4 COMMD3 COPS9 COX5A COX5B COX6B1 COX6C COX7A2 COXFA4 COXFA4L3 CRIP1 CSTB CTBP2 CYB5A DBI DCTPP1 DEGS2 DMKN DNAJC15 DSP DUSP4 DYNLL1 DYNLT1 EBPL ECHS1 EDN1 EEF1E1 EFHD2 EGLN3 EID1 EIF5A ELF3 ELOB EMP2 ENAH ENO1 EPPK1 ERH EVA1B EZR FAM120A FARP1 FKBP3 FKBP4 FLNA FLYWCH2 FXYD3 FXYD5 GADD45GIP1 GAPDH GATA3 GEMIN6 GFUS GLUL GNG5 GOLM1 GPRC5A GSTM3 GSTO1 GTF2A2 GTF3C6 H1-2 H2AJ H3-3A HIGD1A HK1 HMGB1 HNRNPA2B1 HNRNPD HNRNPM HRAS HSBP1 HSD17B10 HSP90AA1 HSPA8 HSPB1 HSPE1 IER3 IFITM2 IFITM3 IGFBP4 IL13RA1 IMP3 ITGB1BP1 JPT1 KRT18 KRT19 KRT23 KRT7 KRT8 KRT80 KRT81 KTN1 LAMTOR4 LAMTOR5 LAPTM4B LDHA LEPROTL1 LSM2 LSM3 LSM4 LSM5 LSM7 LY6E MACC1 MACROH2A1 MALSU1 MARCKSL1 MAT2A MCRIP2 METTL26 MGST3 MICOS10 MICOS13 MIF MLF2 MRPL12 MRPL13 MRPL14 MRPL15 MRPL20 MRPL21 MRPL22 MRPL3 MRPL34 MRPL36 MRPL4 MRPL40 MRPL41 MRPL47 MRPL51 MRPL57 MRPS18C MRPS21 MRPS23 MRPS25 MRPS34 MRPS7 MTLN MUC1 MYH9 MYL12A MYL12B MYL6 MYO1B MZT2B NDUFA12 NDUFA2 NDUFAB1 NDUFAF3 NDUFAF8 NDUFB1 NDUFB10 NDUFB2 NDUFB3 NDUFB4 NDUFB6 NDUFB7 NDUFB8 NDUFB9 NDUFC1 NDUFC2 NDUFS5 NDUFS6 NDUFV2 NEDD8 NHERF1 NHP2 NME1 NME4 NOP10 NR2F6 NUTF2 OBP2B OLA1 ORMDL2 PARK7 PDCD5 PDCD6 PDLIM4 PFDN5 PFN1 PGK1 PGLS PHB1 PIP PKM PLAAT4 POLR2F POLR2H POLR2L POLR3K POMP PPA1 PPIA PPP1R14B PRDX1 PRDX2 PRELID1 PRKDC PRLR PSMA1 PSMA2 PSMA4 PSMA5 PSMA7 PSMB1 PSMB2 PSMB3 PSMB5 PSMB7 PSMB8 PSME2 PSMG4 PTMS PYCARD RAB11FIP1 RAB25 RAN RANBP1 RARA RBP7 RBX1 REEP5 RER1 REX1BD RHOA RHOC RHOV RNF213 RPL23 RPL23A RPL26L1 RPL27 RPL27A RPL7 RPS2 RPS26 RRP7A RRS1 RUNX1 RUVBL1 S100A1 S100A10 S100A11 S100A13 SCGB1D2 SCGB2A1 SCGB2A2 SDHC SDR16C5 SELENOW SEPTIN9 SERHL2 SERPINB1 SET SF3B6 SFPQ SH3BGRL3 SKP1 SLC40A1 SLIRP SLX9 SMIM19 SMIM22 SNF8 SNRNP25 SNRPB SNRPC SNRPD1 SNRPD2 SNRPD3 SNRPE SNRPF SNRPG SOX9 SPCS1 SQOR SRI SRP14 SRPK1 SRSF2 SRSF3 SRSF7 SRSF9 SSB SSBP1 STOML2 SUB1 SUMO2 SYNGR2 SYTL2 TACSTD2 TALDO1 TFAP2B TFF1 TFF3 TIMCC TIMM10 TIMM8B TIMP1 TLE5 TM4SF1 TMA7 TMBIM4 TMC5 TMEM126A TMEM147 TMEM14B TMEM160 TMEM165 TMEM179B TMEM238 TMSB4X TPI1 TPM1 TPM3 TPM4 TRAPPC2L TRPS1 TSFM TSPAN15 TSPO TUBA1A TUBB TUBB4B TXN TXNDC17 TYMP UBA52 UBE2L3 UBE2N UBL5 UQCC3 UQCR10 UQCR11 UQCRH UQCRQ USP53 VAMP8 VCL VDAC3 VMP1 VPS29 VSIG10L2 WFDC2 XBP1 XPO1 XRCC5 ZBTB18 ZFP36L2 ZG16B

Column: ccr-23-1248_supplementary_table_s5_suppts5.xlsx-scTAM-resistance-M-Genes_defining_the_single-cell_signarue_of_tamoxifen_resistance_derived_from_malignant_cells_scTAM-resistance-M
Caption: Response to tamoxifen in InferCNV+ malignant cells within the selected 4 pairs of ER+/HER2- tumors  Click here for additional data file
Genes (286): AAK1 ACBD3 ADAM17 AGR2 AKAP17A ANKRD30B AP1AR ARCN1 ARF1 ARF4 ARFGAP3 ARL1 ARL4A ARL8B ARMCX1 ARMCX3 ASNS ATF3 ATF4 ATXN1 BEX2 BNIP3L BTG1 C15orf61 CALR CALU CANX CCDC186 CCPG1 CD44 CD55 CDK2AP2 CDV3 CDYL CEBPG CHD2 CHMP2B CHPF CIRBP CISD2 CKAP4 CKS1B CLIC4 COPB2 COPE COPG1 COQ10B CREBRF CRELD2 CSGALNACT2 CYCS DDIT3 DDIT4 DDOST DDX10 DDX18 DDX21 DHCR7 DNAJB11 DNAJB9 DNAJC10 DNAJC12 DNAJC3 DST EIF1 EIF2AK3 EIF2S2 EIF4EBP1 EPRS1 ERLEC1 ERP29 ESRP1 FAM110B FAM241A FBXO32 FDFT1 FDPS FICD FKBP11 FKBP14 FKBP2 FNIP1 FTH1 FTL GABARAPL1 GADD45A GCLM GDF15 GEM GFPT1 GHITM GMPPB GNL3 GOLGA2 GOLGA4 GOLGB1 GOLPH3L GOLT1B GORASP2 GOT1 GTPBP2 H2AC25 HBEGF HBP1 HDLBP HECTD1 HERPUD1 HM13 HMGCR HMGCS1 HMOX1 HOOK2 HSP90B1 HSPA13 HSPA5 HSPA9 HYOU1 IARS1 IBTK IDI1 IFRD1 INSIG1 JMJD1C JUN JUND KCNE4 KDELR2 LARP1B LARP6 LDLR LMAN1 LMAN2 LRRC59 LRRFIP1 LURAP1L LYSMD3 LZTFL1 MAF1 MAFG MANF MAP1LC3B MAP4 MAPK6 MBNL2 MCFD2 MIA2 MIA3 MKNK2 MORF4L2 MRPS6 MSMO1 MT-ATP8 MT-ND4L MT-ND5 MT1E MT1F MT1G MT1X MT2A MTDH MTHFD2 MYC MYDGF NANS NARS1 NEU1 NFKBIA NIBAN1 NUCB2 NUPR1 OSBP OSER1 OSTC P4HB PCMTD1 PDIA3 PDIA4 PDIA6 PELO PGM3 PHGDH PJA2 PLCG2 PLPP5 PNPLA8 PNRC1 PPIB PPIF PPP1R15A PRRC1 PSAP RAB5A RABAC1 RASEF RB1CC1 RBCK1 RBM39 RHOQ RPN1 RPN2 RRBP1 RSL24D1 SC5D SCD SDF2L1 SEC11C SEC24D SEC31A SEC61A1 SEC61B SEC61G SEL1L SELENOK SELENOS SEPHS2 SERP1 SESN2 SF3B5 SHMT2 SLC25A36 SLC30A1 SLC35B1 SLC38A1 SLC38A2 SLC39A7 SLC3A2 SLC7A11 SLC9D1 SLK SPAG9 SPCS2 SPIRE1 SPSB3 SPTY2D1 SQLE SQSTM1 SRP19 SRP54 SRP72 SRPRA SRPRB SSR1 SSR2 SSR3 STX3 STX5 SUCO SURF4 SYF2 TAF1D TARS1 TAX1BP1 TCEA1 TCEAL9 TCP11L2 TDG TFG TGIF1 THRAP3 TKT TMED10 TMED5 TMED7 TMED9 TMEM258 TMEM263 TMEM41B TMF1 TRAM1 TRIB3 TRIM27 TSPYL2 TXNRD1 UBC UBE2B UFM1 UNC5B USO1 VEGFA WIPI1 XPOT YIPF5 YPEL5 ZBTB43 ZNF165 ZNF292

Column: ccr-23-1248_supplementary_table_s4_suppts4.xlsx-up-gene
Caption: T47D response to tamoxifen  Click here for additional data file
Genes (86): AARS1 ACTG1 ATP5F1E ATP5ME BHLHE40 BRI3 CD24 CDK2AP2 CUTA DDIT3 DHCR7 DNAJB9 EEF1A1 EEF1D EIF4EBP1 FDFT1 FDPS FTH1 FTL GGCT GNPDA1 GPNMB H4C3 HERPUD1 HMGCR HMGCS1 HSPA5 HYOU1 IDI1 INSIG1 KLHL24 MKNK2 MSMO1 MT1X MT2A MTHFD2 MVD NEU1 NPC2 NUPR1 PTMA RPL10 RPL11 RPL12 RPL21 RPL22 RPL22L1 RPL28 RPL32 RPL34 RPL35 RPL35A RPL36 RPL37 RPL37A RPL39 RPL41 RPL8 RPLP2 RPS12 RPS13 RPS14 RPS15 RPS15A RPS21 RPS23 RPS24 RPS27 RPS28 RPS29 RPS5 RPS8 S100A6 SAT1 SAT2 SCD SEC61B SELENOK SELENOS SQLE SQSTM1 TAF1D TCF25 TMEM258 TMEM97 WDR45B

Column: ccr-23-1248_supplementary_table_s4_suppts4.xlsx-down-gene
Caption: T47D response to tamoxifen  Click here for additional data file
Genes (109): AHSA1 ARL3 ARL6IP1 ARPC5 ATP5MC3 B4GALT1 BIRC5 BNIP3 CA12 CA8 CALM2 CALM3 CCNB2 CCT3 CCT5 CDV3 CENPE CITED2 DEGS2 DNAJA1 DYNLL1 ECT2 EIF4A3 ENO1 ERH FKBP4 FKBP5 FMN1 GABARAPL2 GATA3 GNG11 GOLM1 GREB1 H2AZ1 H2AZ2 H3-3A HNRNPA2B1 HNRNPH3 HNRNPM HSP90AA1 IGFBP4 IGFBP5 IL6ST JPT1 KNSTRN KRT15 KRT19 LDHA MAGED2 MARCKSL1 MICOS10 MRFAP1 MRPL13 MRPL22 MT-ATP6 MT-CO3 MT-CYB MT-ND2 MYBL1 NDFIP1 NDUFA8 NDUFB8 NDUFC2 NMU OLFM1 PCLO PDCD4 PFKFB3 PGR PMVK PPM1K PRDX4 PRLR PSENEN PSMA2 PTTG1 RBBP7 REEP5 RPS10 RUNX1 SDF2 SDSL SERPINA6 SFPQ SGK3 SLC40A1 SLTM SNRPB SPA17 SRP9 SRSF7 STC2 STMN1 TFRC THBS1 TIMMDC1 TMBIM4 TPBG TRAPPC4 TRPS1 TSFM TTC14 TUBA1A TUBB4B UBB UBE2S VDAC3 XBP1 ZWINT

Column: ccr-23-1248_supplementary_table_s2_suppts2.xlsx-up-gene
Caption: Comparison of Normal_01 with/without 12hr suspension  Click here for additional data file
Genes (21): AREG CLDN4 CREM CTSL EMP3 GAL GEM H1-2 HES1 HES4 HSPB8 ID2 IER3 NR1D1 PLCG2 PTGS2 RAB11FIP1 S100A6 SAT1 SERPINB9 TCIM

Column: ccr-23-1248_supplementary_table_s2_suppts2.xlsx-down-gene
Caption: Comparison of Normal_01 with/without 12hr suspension  Click here for additional data file
Genes (115): A2M ADAMTS9 ADH5 AKAP12 AKR1C3 ALDH2 APOL2 ASNS BACE2 BST2 C1R CALD1 CAV1 CAV2 CBR3 CCDC85B CCL2 CCND3 CCNG1 CCPG1 CD74 COL18A1 CTSS CYP1B1 DKK3 DST ECE1 EVA1C F3 FAM20C FBXO32 FCGRT GAS6 GBP1 GBP2 GLUL GPM6B GSN GYPC HADHB HAPLN3 HYAL2 IFI6 IFIT3 IFITM3 IFNGR1 IGFBP2 IRF9 KLHL5 KRT17 KRT5 KRT6B LAMA3 LAMB2 LAP3 LGALS3BP LHFPL6 LIFR LY6E MAP1B MSMO1 MSRB3 MT1E MT1X MX1 MYL9 NEDD9 NFIB NRP2 NUPR1 PARP14 PDLIM1 PHGDH PIK3R1 PLAT PXDN RAB13 RARRES1 RDX SAA1 SEMA3C SERPING1 SFRP1 SLC38A1 SLC7A2 SP100 SPARC SPARCL1 SRI SRM STAT1 STC2 STOM SYNE2 TACC1 TAGLN TAP1 TCF4 TGFB1I1 TGFBR3 TNFAIP2 TNFSF10 TPM1 TPM2 TSC22D3 TUBA1A TUBB2B TXNIP UBE2L6 UGP2 VGLL4 WARS1 WDR13 WIPI1 ZBTB16
